Source: Rummagene, which extracts columns of genes from supplementary tables. Genes are given as human symbols even where the study used another organism, and not in the table's order.

Genes (9): MYH9 LASP1 ARHGAP26 SPECC1 EGFR FANCC KAT6A LPP BCL11B
Column: medscimonit-23-1116.nxml--Locus
Caption: As shown in **Table 3**  Lentiviral vector integrations to known cancer genesaRUNXBP2MYH9HCMOGT-1GRAFFANCCEGFRBCL11BLPPLASP1

Paper: PMC5347986
